Gene lists read by software from the paper's tables and supplementary files (Rummagene). Names were converted to human gene symbols, whatever the organism studied; row order is not kept.

Genes (324): ABCC9, ACKR2, ACKR4, ADAMDEC1, ADCY5, ADORA1, ADTRP, AKT3, AMBP, AMPH, ANGPT1, ANGPT2, ANPEP, APLN, APOA1, APOBEC1, ATP11A, ATP1B2, BACH2, BANK1, BDKRB1, BLK, BMP5, BMP6, BRCA2, BTK, BTLA, BTN1A1, C2, C4BPA, C4BPB, C7, CA2, CADM1, CALCA, CARTPT, CCL14, CCL19, CCL23, CCR10, CCR2, CCR7, CD177, CD180, CD19, CD1C, CD200R1, CD207, CD22, CD36, CD79A, CD79B, CDH26, CDKN2B, CEACAM3, CFB, CFL2, CFP, CHGA, CHI3L1, CHP2, CITED1, CLDN1, CLDN11, CLDN14, CLDN16, CLDN2, CLDN8, CLDN9, CLEC5A, COLEC12, CPN1, CR1, CR2, CRIPTO, CSF2, CSF3, CTSG, CX3CR1, CXCL11, CXCL12, CXCL13, CXCL17, CXCL3, CXCL5, CXCL6, CXCL8, CYP27B1, CYSLTR1, CYSLTR2, DCST1, DEFA5, DEFA6, DHRS2, DNASE1L3, DOCK2, DRD2, DYNC1I1, EDN3, F13A1, F2, F7, F8, FCER1A, FCER2, FCGR2B, FCN1, FCRL3, FGF10, FGFR2, FGL2, FLT3, FOXN1, FZD9, GAPT, GCSAM, GLI3, GNG13, GNG2, GNG3, GNG4, GNG7, GNG8, GNGT1, GP1BA, GPER1, GPLD1, GPR15, GPR17, GPR174, GPR18, GPR84, GZMB, HAMP, HAND2, HDAC9, HOXB8, HPX, HSPA6, ICAM3, ICAM5, IFNG, IKZF1, IL10, IL11, IL13RA2, IL16, IL17A, IL17B, IL1R2, IL37, IL6R, INHBA, IRAG2, IRF4, ITLN1, ITM2A, JAG2, JAM2, KAT2B, KIF5A, KIR2DL4, KIT, KLK7, KLRB1, KLRF1, KLRG1, KRT16, KRT6A, L1CAM, L3MBTL1, LAIR2, LAX1, LBP, LEF1, LEPR, LGALS9B, LGALS9C, LILRB5, LIME1, LRP8, LRRC17, LRRK2, LTB4R, LTF, LY9, MADCAM1, MAPK10, MARCO, MASP1, MB, MCEMP1, MEIS1, MEIS2, MEOX1, MFAP5, MITF, MME, MMP1, MMP28, MS4A1, MS4A2, MST1, MYL11, NCAM1, NFATC1, NFE2, NKX3-2, NLRP6, NOD2, NR4A3, OLR1, ORM1, ORM2, OSBPL1A, OSM, P2RX1, P2RY12, PADI2, PAX5, PDE1B, PDE4D, PDE5A, PDGFD, PGC, PGF, PIANP, PIK3CG, PILRB, PITX2, PKP1, PLA2G2D, PLA2G4B, PLA2G4D, PLA2G4E, PLA2G5, PLAC8, PLCG2, PLCL2, POU2AF1, POU2F2, PPBP, PRKCB, PRKCG, PRR7, PTGDR2, PTX3, RAB3B, RAB9B, RAET1L, RASGRP2, REG1A, REG1B, REG3A, RET, RETN, RNF125, ROR2, SCARA3, SCG2, SCIMP, SCIN, SERPINA5, SERPIND1, SERPINF2, SFRP1, SHC4, SHH, SIGLEC15, SIGLEC16, SIX1, SIX4, SLC11A1, SLC16A8, SLC7A11, SLC7A2, SLC7A9, SLIT2, SNAP25, SNCA, SPACA3, SPINK5, SPTBN2, SSC5D, STAP1, SYNGR1, TAL1, TCF21, TCF7, TCN1, TESC, TESPA1, THBS4, THEMIS, TIAM1, TLR10, TLR3, TLR6, TLR7, TNFRSF10C, TNFRSF13C, TNFRSF17, TNFSF15, TNFSF8, TOX, TP73, TRAT1, TREM1, TRIM29, TRIM58, TRPM2, TRPV4, TSLP, TSPAN2, TTBK1, TTR, UBD, ULBP1, ULBP2, ULBP3, VPREB3, WNT2B, XCR1, ZEB1
Column: Table2.XLSX-Sheet1-Symbol
Caption: Click here for additional data file

Paper: PMC9159392
